Paper: PMC11021671
Gene lists read by software from the paper's tables and supplementary files (Rummagene). Names were converted to human gene symbols, whatever the organism studied; row order is not kept.

Column: ACN3-11-958-s004.xlsx-Table_S1-Table_S1_Gene_signatures_of_neutrophil
Genes (25): GLUL, CSF3R, ALOX5AP, ITGAX, BCL2A1, RUBCNL, BASP1, MXD1, NEDD9, DENND5A, DOCK4, AQP9, LYN, PLEK, IVNS1ABP, GAB2, GK, C5AR1, FPR1, G0S2, S100A9, RGS2, LIMK2, SLC25A37, S100A8

Column: ACN3-11-958-s004.xlsx-Table_S2-Table_S2_Gene_signatures_of_neutrophil_subclusters
Genes (80): EIF2AK2, HSP90AB1, CCL3L1, IQGAP2, RNF24, GNAQ, SRPK2, ZNF267, TUBA1A, CACYBP, P4HA1, PARP14, USP36, MKLN1, COXFA4L3, ANPEP, HSPA8, HSPA1B, AZIN1, RNF213, SGK1, HSPH1, ZFAND2A, IRF1, VEGFA, TNFAIP6, CCL4L2, TXNIP, ST8SIA4, ARSG, TNIP1, MIF, TANC2, CD83, EPHB1, ABHD5, LRRK2, GBP1, CASS4, HSPE1, FGGY, IL1RAP, HNRNPA2B1, TAGAP, PLSCR1, IFIT2, TMCC1, MX1, CCL4, IFITM3, DENND4A, DUSP2, IFIT3, APBB1IP, IRAK2, HMGB1, MEGF9, STAT1, CREB5, XPO6, UBB, PTEN, RANBP2, TNFAIP2, STIP1, IL1RN, CPPED1, SLC8A1, INPP5D, SP100, DNAJB1, PLAU, ISG15, LIMS1, IFI6, RIPOR2, S100A12, PARP9, ZNF292, HSPD1

Column: ACN3-11-958-s004.xlsx-Table_S3-Table_S3_Ferroptosis_driver_and_suppressor_genes_from_FerrDB
Genes (414): CAMKK2, NEDD4, NOX5, CISD2, MAPK3, CS, EMC2, MLLT1, TRIB2, TNFAIP3, SLC38A1, IDO1, IREB2, DCAF7, AIFM2, CREB3, FTL, EZH2, ALOX5, AKR1C2, ARF6, TFAP2A, PEX12, KDM4A, MUC1, ANO6, SLC7A11, CYGB, PARP16, PARP15, ACSL4, LIFR, SNX4, VDAC2, GPAT4, IFNA2, TFR2, BRPF1, FNDC5, TMBIM4, IL1B, TF, CYBB, KLHDC3, KIF20A, GALNT14, LIG3, AQP5, ATG5, LPIN1, CGAS, NCOA3, COPZ1, CDC25A, SNX5, NOX1, PARP2, NR4A1, NT5DC2, SUV39H1, PGRMC1, LONP1, TRIM21, ACADSB, CDKN2A, AKR1C3, PRDX6, NOS2, ACO1, USP11, MTCH1, SAT1, PEX6, CFL1, EGR1, BECN1, GDF15, ENPP2, CIRBP, GABARAPL2, CREB1, SMAD7, STAT3, PAQR3, KDM5A, CDO1, JUN, IFNA1, PIK3CA, MAP1LC3A, CP, ASAH2, CAV1, CDCA3, CHMP6, BEX1, PLA2G6, ABCC1, PANX2, P4HB, NF2, VDR, ADAM23, MTOR, ALDH3A2, NQO1, ACSF2, TLR4, MIOX, AMN, PEX2, IFNA21, PROK2, SLC1A5, ACSL1, KDM3B, SRC, RRM2, HMGB1, SLC39A7, FAR1, CPEB1, SIRT2, FADS2, CHAC1, ALOXE3, PLIN2, ELOVL5, FXN, CTSB, DUOX2, PARP6, TIMP1, ULK2, IDH2, SCP2, CYP4F8, PTEN, FTH1, ACVR1B, LYRM1, MIB2, NDRG1, PARP9, IFNG, PARP8, SIAH2, ALOX15B, SIRT3, GLS2, IFNA16, GSTM1, PTPN6, IFNA6, PANX1, PRR5, FABP4, PARP10, TRIM46, PDSS2, FURIN, MDM2, PEDS1, SIRT6, ADIPOQ, NEDD4L, CREB5, LGMN, IFNA8, ETV4, ALOX15, ATG16L1, MLST8, TFAM, HMOX1, PARP3, PTPN18, SELENOI, EGFR, PARP4, MICU1, AQP3, IL6, DNAJB6, VCP, RICTOR, QSOX1, TOR2A, KDM5C, HSPA5, MT1G, INTS2, ATF3, AEBP2, USP35, TGFB1, AKR1C1, GPX4, DLD, TMSB4Y, NR1D1, ATG4D, MDM4, NUPR1, ZEB1, NOX3, USP7, IFNA13, GABARAPL1, RELA, ABCC5, DUOX1, GRIA3, SLC40A1, ABHD12, MAPK14, MMD, MYCN, ENO3, HDDC3, MARCHF5, MFN2, PRKAA1, HELLS, MAP3K14, FADS1, SOX2, SREBF2, MIB1, MGST1, TXN, PARK7, AHCY, POM121L12, CDKN1A, IFNA7, IFNA4, CLTRN, RPL8, DPP4, NCOA4, AQP8, PPARA, BID, ATG3, PPARG, GCH1, MAP3K11, OTUB1, CHP1, TSC1, ATP5MC3, ULK1, YAP1, KEAP1, EGLN2, HILPDA, ADAMTS13, YY1AP1, DAZAP1, GLRX5, SMG9, ECH1, SLC16A1, CD44, CARS1, AKT1S1, HSPB1, AGPAT3, SLC3A2, PIR, PHF21A, PIEZO1, DECR1, YTHDC2, ZFP36, TMSB4X, ALOX12, MAPK9, FGF21, TYRO3, HRAS, BAP1, TP63, TIMM9, SREBF1, TFRC, NFE2L2, PEX10, ISCU, SCD, POR, SRSF9, TGFBR1, TTPA, SOCS1, MPC1, CD82, RBMS1, WIPI2, ATG7, LCE2C, IFNA10, KLF2, MS4A15, PEBP1, DHODH, KDM6B, FH, PEX3, KMT2D, MAPK8, MTF1, CCDC6, KRAS, LAMP2, SENP1, CHMP1A, BRD7, SIRT1, ALOX12B, FBXW7, ELAVL1, GSTZ1, TAFAZZIN, FLT3, CHMP5, RARRES2, PROM2, OSBPL9, PPARD, AGPS, BACH1, SLC25A28, ATG13, PDK4, PML, RPTOR, DPEP1, IFNA14, STING1, IDH1, TP53, ACOT1, ACSL3, AR, CISD1, NR1D2, BRD3, G6PD, BCAT2, ATM, PRKAA2, PARP14, TRIM26, GSK3B, NOX4, TERT, BRD4, GOT1, GCLC, NRAS, NFS1, CISD3, PHKG2, PRDX1, SESN2, COX4I2, MYB, FTMT, MEF2C, PPP1R13L, SLC11A2, BRD2, TBK1, FZD7, ATF2, PGD, PRKCA, PARP11, FANCD2, LPCAT3, PARP12, GJA1, BMAL1, CA9, HSF1, PARP1, SLC39A14, FOXO4, RB1, CDH1, LCN2, SNCA, HIF1A, SMPD1, NR5A2, HCAR1, ATF4, IFNA5, STK11, WIPI1, IFNA17, METTL14, MAPKAP1, WWTR1, BRDT, CBS, SQSTM1, CYB5R1, EPAS1, MAPK1, DDR2, MTDH

Column: ACN3-11-958-s004.xlsx-Table_S3-Unnamed_1
Genes (414): TFAM, PGRMC1, CAMKK2, ABCC1, TFAP2A, CHMP1A, AKT1S1, PGD, CAV1, SLC39A14, SLC3A2, DNAJB6, SCP2, TRIM21, IFNA16, LCN2, LONP1, ATF2, USP7, IFNA6, TERT, ADIPOQ, DPP4, ISCU, YY1AP1, AKR1C2, ALOX12, FXN, MLST8, SNCA, MGST1, IFNA17, TFR2, HELLS, ATG5, NCOA4, LIFR, FTL, SLC16A1, PIEZO1, MAPKAP1, SAT1, ATG7, WIPI1, CHMP5, BEX1, KLHDC3, CISD2, AEBP2, ATF3, IL6, KRAS, DHODH, SLC7A11, ATF4, USP35, MTDH, IFNA21, IFNA1, ACVR1B, FH, TGFBR1, SOX2, DCAF7, MAP1LC3A, ACSL4, SENP1, CS, EPAS1, MFN2, DDR2, PANX1, FTH1, CDH1, ALOX12B, SLC38A1, IDH2, KDM6B, NUPR1, TTBK2, HSPB1, KLF2, IFNG, SMAD7, PARP11, AQP3, HDDC3, PDSS2, ARF6, PRR5, NOX3, NR5A2, DUOX1, CDC25A, ACADSB, PEX10, CYBB, INTS2, PRKAA2, SLC39A7, MUC1, MAPK1, RARRES2, MIB2, SCD, IFNA5, CDKN1A, RB1, PEX2, MYB, HMOX1, SOCS1, P4HB, ETV4, TBK1, TRIB2, NRAS, MAPK3, FOXO4, FNDC5, PEX6, TNFAIP3, HSF1, GPX4, ASAH2, TMSB4Y, BRDT, NF2, ATG4D, MMD, TP63, NEDD4L, MAP3K11, TLR4, GCLC, MTOR, ENPP2, PARP4, STAT3, NEDD4, JUN, PAQR3, KEAP1, VCP, MPC1, RRM2, TIMM9, LPCAT3, IFNA10, PARP14, MDM4, COPZ1, SLC25A28, GABARAPL1, TYRO3, IDH1, PARP6, PARP10, NOX1, CISD1, ADAM23, RBMS1, PANX2, ACSL3, CLTRN, PROK2, BECN1, VDAC2, SQSTM1, ENO3, GLRX5, CREB1, NR1D2, BAP1, SIAH2, EGR1, PEX3, LCE2C, TGFB1, PLIN2, DUOX2, WIPI2, MLLT1, PRKAA1, EMC2, PRDX6, CYP4F8, IFNA13, ALOX15, IFNA8, MEF2C, PARK7, CHMP6, BRPF1, AKR1C3, ALOX15B, HRAS, RNF113A, NFE2L2, KDM5A, GPAT4, GSK3B, G6PD, LIG3, GALNT14, ATG13, MYCN, TMBIM4, CARS1, STING1, ALOXE3, FADS1, AGPS, ACOT1, SMG9, FABP4, CGAS, EGLN2, CTSB, OTUB1, CDKN2A, MARCHF5, METTL14, SIRT3, AR, MAPK8, FBXW7, PARP12, STK11, ELAVL1, TMSB4X, GRIA3, GSTZ1, ACO1, PDK4, PRDX1, ACSL1, MAPK9, EGFR, NOS2, MAP3K14, DECR1, MDM2, GDF15, ULK2, ZEB1, SREBF2, FZD7, AGPAT3, PEDS1, MTF1, FANCD2, GSTM1, KIF20A, SLC11A2, CDO1, USP11, LYRM1, ECH1, PARP16, TSC1, BRD2, FURIN, NFS1, ABCC5, TIMP1, KDM5C, ADAMTS13, ATG16L1, TRIM46, LAMP2, GJA1, ULK1, RELA, PPARG, BID, DLD, WWTR1, ATP5MC3, PHF21A, HCAR1, PML, OSBPL9, CD44, ATM, NR1D1, AQP8, HMGB1, VDR, CREB3, PARP15, GABARAPL2, CFL1, FGF21, CYGB, TFRC, AQP5, BRD4, PLA2G6, DAZAP1, SIRT2, COX4I2, SIRT6, AMN, FAR1, PEBP1, MTCH1, KDM4A, ALOX5, ATG3, AKR1C1, MICU1, CIRBP, PPARA, ABHD12, TRIM26, SLC1A5, CREB5, ANO6, PTEN, MIOX, NR4A1, GOT1, AHCY, PHKG2, CDCA3, SREBF1, FADS2, SNX5, NOX4, TF, KMT2D, PTPN6, FTMT, IL1B, HILPDA, CYB5R1, TAFAZZIN, PARP9, ALDH3A2, IREB2, PARP3, MAPK14, SIRT1, TP53, PPARD, NQO1, CISD3, NT5DC2, PIR, PTPN18, YAP1, SLC40A1, NDRG1, PRKCA, POM121L12, PROM2, ACSF2, YTHDC2, CHAC1, BACH1, PARP8, POR, SMPD1, CP, TOR2A, TTPA, SRC, BMAL1, RICTOR, ZFP36, BRD3, PARP1, SESN2, LPIN1, IDO1, NCOA3, IFNA7, BRD7, CHP1, IFNA14, MS4A15, KDM3B, CA9, PIK3CA, SUV39H1, CPEB1, HIF1A, QSOX1, PEX12, HSPA5, ELOVL5, PPP1R13L, DPEP1, CD82, EZH2, RPL8, SRSF9, MT1G, IFNA2, AIFM2, IFNA4, PARP2, GLS2, BCAT2, TXN, GCH1, CCDC6, MIB1, RPTOR, CBS, SNX4, LGMN, FLT3

Column: ACN3-11-958-s004.xlsx-Table_S4-Table_S4_NETosis_gene_signature_from_KEGG
Genes (190): HMGB1, H3C4, H2AC12, H2BC6, HDAC11, SYK, H3-3B, FCGR2A, ATG7, PIK3CD, PLCB4, H2AC8, VDAC3, NFKB1, SLC25A5, ACTB, FGB, HDAC10, PRKCG, SLC25A6, H3C10, H2BC5, H3C2, H2BK1, C5AR1, FCGR1A, CYBB, ELANE, RAF1, H2BC4, PADI4, PLCB2, PLCB1, H2AC15, H3C1, H2AJ, H4C13, H3C11, MAPK13, AKT3, C3, H2BC12, ACTG1, H2AZ2, H4C2, MAP2K2, GSDMD, TLR2, ITGA2B, MAPK11, H3C8, HDAC2, H2AC18, H3C15, H4C14, MAP3K7, ITGB2, CASP4, FGG, H4C9, PLCG1, SIGLEC9, HDAC4, H2AB2, RELA, CLCN4, H2AC19, H4C11, H2BW2, H3C3, SELPLG, ITGB3, H2BC15, H2AC7, FPR3, H4C16, CASP1, FPR1, AGER, SELP, H3C14, PIK3CA, SLC25A4, CLCN3, H2AC25, H2AC4, SRC, PLCB3, H2BC9, H3-5, H4C3, MAPK12, CLEC7A, H3C6, FGA, H2BC3, H2AC13, H2BC1, PLCG2, H2BC18, ITGAM, HDAC7, NCF1, SLC25A31, H2AC20, ITGAL, PIK3R3, H2BW1, H2AC11, H3C12, MAP2K1, AKT1, H2AL3, PIK3R1, H4C5, RAC2, H2AC17, C5, H2BC26, H2AC16, CR1L, CR1, H4C4, H2BC7, H4C1, H2BC8, MPO, AQP9, HDAC6, H2BC10, H4C6, TLR4, H2AZ1, H2BC17, PRKCB, FPR2, H2AB1, H3-3A, H2BC14, H2BC13, H2AC1, H3C7, MAPK3, H2AC14, HAT1, MAPK14, VDAC1, TLR8, CAMP, H4C8, H2AC6, NCF2, H4C7, PPIF, CTSG, HDAC8, AKT2, H2AX, NCF4, MAPK1, H2BC11, H2AB3, HDAC9, H4C15, PIK3CB, PRKCA, H2BC12L, HDAC3, FCGR3A, GP1BA, RAC1, PIK3R2, FCGR3B, IGH, AZU1, MTOR, CLCN5, VWF, HDAC5, TLR7, H2AC21, MACROH2A2, H4C12, HDAC1, H2BC21, H3C13, CYBA, VDAC2, H3-4, MACROH2A1
